Source: Rummagene, which extracts columns of genes from supplementary tables. Genes are given as human symbols even where the study used another organism, and not in the table's order.

Genes (11): MMP1, MMP10, MMP11, MMP14, MMP19, MMP2, MMP28, MMP3, MMP7, MMP8, MMP9
Column: fphar-13-963054.nxml--MMPs
Caption: and muco-ciliary transportation system, immune and cytokine-related genes, cell adhesion and cell integrity-related genes (**Table 2**)  Genetic mutations associated with IPFTERT and TERCDKC1TIN2PARNRTELNAF1OBFC1MUC5BSFTPCSFTPA2ABCA3ATP11AIL1RNIL-4IL-8TLR3TOOLIPHLA-DRB1MDGA2DSPDPP9SPPL2CAKAP13FAM13AMAPT

Genes (22): ABCA3, AKAP13, ATP11A, DKC1, DPP9, DSP, FAM13A, HLA-DRB1, IL1RN, IL4, MAPT, MDGA2, MUC5B, NAF1, PARN, RTEL1, SFTPA2, SFTPC, SPPL2C, STN1, TINF2, TLR3
Column: fphar-13-963054.nxml--Targets

Paper: PMC9349351
